Paper: PMC12219771
Gene lists read by software from the paper's tables and supplementary files (Rummagene). Names were converted to human gene symbols, whatever the organism studied; row order is not kept.

Column: 44318_2025_469_MOESM2_ESM.docx-0-PROTEIN
Genes (19): ARL3, BCAT1, CDK2, CHMP1A, CKAP5, DIS3L2, EIF4EBP1, GSPT1, KIF4A, MAP4, MSH2, NES, PDCD6IP, PPME1, TBCE, TK1, TPX2, TRIP13, ZNF207

Column: 44318_2025_469_MOESM4_ESM.xlsx-in_cellulo_candidates-Gene_names
Genes (170): ACBD7, ACO1, ADAR, ADSS2, AIP, AKR1B1, ANXA6, APIP, ARFGAP1, ARL3, ASNS, ATP6V1A, ATP6V1G1, ATXN2L, BAIAP2L1, BCAT1, BCL2L12, BID, BOLA1, BRAT1, BTF3, CALD1, CAPZB, CARS1, CCS, CDK2, CHMP1A, CIAPIN1, CKAP5, CLNS1A, CNN2, CNOT12, COX17, CPPED1, CRKL, CSTB, CTBP2, CTTN, DIS3L2, DNAJC1, DNAJC9, DPYSL3, DUS2, EFHD2, EIF4EBP1, EPS15, ETHE1, FARSB, FLYWCH2, FOXK1, FXR1, GART, GCLC, GCLM, GGA2, GGCT, GLOD4, GSDMD, GSR, HAT1, HCFC1, HEXIM1, HLA-A, HMGCL, HNRNPF, HNRNPK, HPRT1, HSD17B10, IBA57, IL18, IRGQ, KHSRP, KRT8, LRRC40, MAGEA4, MAGEB2, MAGED2, MAP4, MAPK1IP1L, MCMBP, MDH1, MIA3, MIF, MOCS2, MSH2, MTHFD1L, NDUFV2, NES, NFU1, NT5DC1, NUDT11, NUP153, NUP35, OGFR, OTUB1, PALLD, PAWR, PBK, PCBP1, PCMT1, PDCD6IP, PDE12, PDLIM4, PEF1, PFAS, PGLS, PHGDH, PITHD1, PLIN3, PLPBP, PLS3, PPM1G, PPME1, PPP1R18, PQBP1, PRAF2, PSMB8, PSME3, PSME3IP1, PTBP1, PTPN11, PUS1, PYGB, QRICH1, RANBP2, RANBP3, RCC2, RNMT, RNPEP, RPAP3, SCRIB, SEC24C, SELENOM, SERPINB1, SH3GLB1, SH3PXD2B, SHC1, SLC19A1, SLC4A1AP, SMC2, SNX1, SNX8, SPTLC1, SQLE, SRPRA, STAT1, TBC1D15, TBCE, TIPRL, TK1, TOR1AIP2, TPX2, TRIP13, TRUB1, TSG101, TSN, TSPYL5, TXN, TXNDC12, TXNRD1, UBLCP1, USP5, VAPA, VBP1, VDAC1, VDAC2, YRDC, ZC3HAV1L, ZNF185, ZNF207

Column: 44318_2025_469_MOESM5_ESM.xlsx-in_vitro_candidates-Gene_names
Genes (197): ABHD5, ACAP2, ADRM1, ALG1, ANAPC7, APOOL, ASPHD2, ATP5MK, ATP6V1A, ATP6V1H, ATXN10, AUP1, BAG2, BRAT1, BSDC1, BZW2, C12orf57, CAPN2, CCT3, CCT7, CD44, CD9, CHORDC1, CIP2A, COPB1, COPG1, COPG2, COQ6, COQ8B, COX20, CRKL, CSE1L, CSTB, CTTN, DBNL, DHCR7, DNAJC1, DPYSL4, DUS2, ELOVL5, ENDOD1, ERAP1, EXOC6B, EXOC8, FADS2, FANCI, FASTKD5, FBXO22, FDFT1, FN3KRP, GBE1, GCLC, GGCT, GNAI2, GNAI3, GPX8, GSR, HAT1, HDGF, HEATR6, HELLS, HLA-B, HMOX2, HNRNPF, HSD17B10, IDH1, IMPA2, IPO4, IPO5, IPO7, IRGQ, KPNB1, LAMTOR1, LGALS1, MAGEA1, MAGED2, MBOAT7, MCAM, MED15, MMS19, MRPS6, MSRB3, MTFP1, MTHFD2, MTOR, NCDN, NECTIN2, NEXN, NF1, NOC2L, NOL11, NRAS, NT5DC1, NUP85, OAT, OCIAD2, OSGEP, PARL, PAXX, PDLIM4, PDXDC1, PEX11B, PFDN2, PFKP, PGLS, PHGDH, PITHD1, PITPNB, PLS3, PPP2R1B, PRAF2, PRIM2, PRKAR1A, PSMA7, PSMC5, PSMC6, PSME1, PSME2, PTBP1, PTER, PTRH2, PUM1, RAB13, RANGAP1, RAP2B, RBM8A, RIMOC1, RPL38, RPS12, RPS27L, RPS5, RRAS2, RTN4, S100A10, S100A16, S100A2, SCAMP1, SEC61B, SERBP1, SERPINB1, SFXN1, SFXN3, SLC16A1, SLC1A5, SLC25A1, SLC25A10, SLC25A19, SLC25A3, SLC25A5, SLC25A6, SLC39A14, SLC39A7, SLC43A3, SLC7A1, SMAP1, SMPD4, SMYD5, SQLE, STAT1, SYPL1, TBCC, TBCD, TECR, TELO2, TEX264, TIPRL, TM9SF3, TMCO1, TMEM11, TMEM63B, TNPO1, TNPO3, TOMM40, TOR1AIP2, TRAPPC3, TRAPPC5, TRIP13, TSG101, TTC27, TTC4, TUBA1B, TUBGCP3, TXN, TXNDC12, UBAP2, UNC13D, USP10, USP3, VBP1, VDAC2, VDAC3, VKORC1, VPS28, XPO1, XPO4, XPO5, YTHDF1
